Paper: PMC9277480
Source: Rummagene, which extracts columns of genes from supplementary tables. Genes are given as human symbols even where the study used another organism, and not in the table's order.

Column: fphys-13-948094.nxml--Target
Caption: plays various harmful roles in the initiation and progression of podocyte injury in DKD (**Table 4**)  MiRNAs in diabetic kidney diseaseG3BP2CDC42NLRP3Notch1 ErbB4HDAC4Msk2PPARγPTENSPRY1CD2APSIRT7E2F3APOL1
Genes (5): C1GALT1, FOXP3, HMGB2, PTEN, TNFSF12
